Gene lists read by software from the paper's tables and supplementary files (Rummagene). Names were converted to human gene symbols, whatever the organism studied; row order is not kept.

Genes (378): ABCC1 ABLIM1 ACSL5 ADAMTS18 ADCY8 ADGRB3 ALG9 ANK2 ANKH ANKMY2 ANO6 APOB ARFGEF3 ARHGAP10 ARHGEF37 ARID1B ASAP1 ASCL4 ATP2B1 ATXN1 BSND CAPN13 CCBE1 CCDC172 CCDC3 CCDC7 CD247 CDC16 CDC50A CDH18 CDH9 CHRM2 CLTA CNDP2 CNNM1 CNOT4 CNTN5 COL23A1 COTL1 CPED1 CSMD1 CSMD2 CSMD3 CTNNA3 CUX1 CYB5R5 DAB1 DACH1 DCLK1 DENND2B DLC1 DLGAP1 DNAI3 DNAJC13 DOCK2 DPYD DPYS DSCAM ECEL1 ELF2 EPHA4 ERGIC1 ERN1 ESR1 ESRRG ETS1 EXOC2 EXOC4 EYS F11R FAM194C FAM78B FBXO32 FCER2 FOXO1 FUT9 GABRR3 GALNT11 GALNT15 GALNT18 GALNTL6 GARNL3 GNE GPM6A GPRIN3 GRB10 GRM7 GRPEL2 HACD3 HBB HEATR5A HLA-DRA HMGCLL1 HPSE2 HSD17B4 IFFO2 IGFBP7 IL17B IL4 INTS14 ITGB3 ITPKC JAKMIP1 JAZF1 KCNIP4 KCNJ10 KCNK13 KCNN3 KCNQ1 KDM4B KIAA1217 KIF16B KIF1A KIF26A KLF7 KMT2E LDB2 LDLRAD3 LDLRAD4 LGALS9 LHX4 LINGO2 LLGL2 LPP LRP12 LRP1B MACROD2 MAGI1 MAN1A1 MAP1B MAP6D1 MAST4 MAVS MEDAG MIPOL1 MKLN1 MMP16 MXI1 MYOM2 NAALADL2 NACC2 NCALD NCOA4 NEB NELL1 NEURL1 NFIC NID1 NLRP11 NME1-NME2 NRG3 NRXN1 NSMCE2 NTM OLFM3 OPCML OR51B5 ORAI2 OSBPL11 OSBPL1A P3H2 PAPSS2 PBX1 PCSK5 PFKFB3 PGBD5 PHC1 PHF2 PIAS1 PIDD1 PIK3CD PIN1 PLEKHO2 PLPP3 PREX2 PRICKLE1 PRKAG2 PRKAR1B PRKG2 PRPF18 PRRX2 PSD3 PSG5 PTEN PTPRB PTPRK PTPRR PTPRT RAB11FIP4 RAB19 RALYL RANBP17 RAP1A RAPGEF2 RARB RASGRF1 RBFOX1 RBMS3 RCBTB1 RCSD1 RELL1 RGS6 RHOG RIF1 RIPK2 RIPOR2 RNF220 RPLP2 RSPO3 RXRA RXRG SASH1 SCN1A SGCD SGCZ SGK1 SHTN1 SIDT1 SLC35F1 SLC39A11 SLC44A3 SLC44A5 SLC45A3 SLC47A1 SLC5A10 SLC6A20 SLC9A9 SMYD1 SMYD3 SNAP25 SNN SNX17 SNX29 SORL1 SOS1 SOX5 SP110 SPATA13 SPI1 SPICE1 SPOCK1 SPOCK2 SPON1 SPP1 SPRED2 SPSB1 SREBF2 SRGAP3 STAB2 STAC STARD13 STK32B STOM STX7 STXBP5L SUPT6H SYK SYN2 SYN3 SYT10 SYT17 SYT3 TAP2 TARBP1 TBC1D22A TBX5 TCF19 TCF7L1 TDP2 TEAD4 TECTB TEN1 TENM4 TFEB TG TGM3 THG1L THNSL2 THSD4 TIAM2 TJP3 TLCD1 TMCC3 TMEM114 TMEM131L TMEM132C TMEM154 TMEM169 TMEM171 TMEM181 TMEM184B TMEM45B TMEM89 TMPRSS6 TMTC1 TNFRSF11A TNFRSF13C TNRC6B TNS1 TOX2 TOX3 TP53AIP1 TP63 TPM1 TRANK1 TRAPPC12 TREX1 TRIB1 TRIB2 TRIM14 TRIM31 TRIM47 TRIM65 TRIP10 TRPM1 TSPAN5 TSPAN9 TSPEAR TTC27 TTC39B TUSC3 TYW1 UBE2H UBQLN3 UFL1 UGT1A6 UGT1A8 UMAD1 UMPS UNC13D UNC5D UNK UQCRC1 USP45 USP53 UTP6 VANGL1 VASH1 VAV3 VCAN VCL VHL VSIG10 VWF WASHC2C WBP2NL WDPCP WDR64 WHRN WSCD1 WSCD2 WTIP WWOX XKR3 XKR4 XKR6 XYLT1 ZBTB16 ZDHHC6 ZFAND4 ZFYVE28 ZMIZ1 ZNF160 ZNF248 ZNF25 ZNF33A ZNF345 ZNF568 ZNF622 ZNF675 ZNF681 ZNF717 ZNF74 ZNF783 ZNF800 ZNF804A ZNF829 ZNFX1
Column: 12864_2023_9412_MOESM10_ESM.xlsx-multiple_list_id-Unnamed_1
Caption: was mainly associated with the immune system and neurological disorders (Fig. 5A and Table **S10**)  Supplementary Material 10

Genes (482): ABCA13 ABCC3 ABCC8 ABI3BP ABLIM3 ABRACL ACCSL ACE ACOX1 ACSBG1 ADAMTS1 ADAMTS2 ADAMTSL1 ADARB1 ADARB2 ADCYAP1 ADK ADSL AFAP1L1 AGBL1 AK7 ALAS1 ALX4 AMPD3 ANK1 ANKRD11 ANKRD30B ANKRD44 AOPEP ARAP3 ARHGAP24 ARHGAP31 ARHGDIB ARHGEF10 ARHGEF33 ARIH1 ARL15 ARVCF ATOH7 ATP10A ATP2B2 ATRIP BAHCC1 BAZ2B BCAS3 BMP1 BTBD9 C1QTNF5 C3orf18 C6orf15 CAB39L CABCOCO1 CACNA1C CACNA2D2 CACNG6 CADM1 CADPS CAPNS1 CAPZB CARMIL1 CASP9 CCDC134 CCDC170 CCDC51 CCDC54 CCHCR1 CCNC CDK14 CDK18 CDK3 CDKAL1 CDSN CELA2A CELA2B CENPM CFAP69 CFB CHAT CHRD CHST3 CISH CLDN1 CLIC5 CMYA5 CNKSR3 CNTN4 CNTN5 COL11A2 COL14A1 COL7A1 COLEC12 COMMD7 COMT COX7A1 CPNE7 CPNE8 CPQ CR2 CREB5 CRISPLD2 CRYBA1 CSF1R CSMD1 CTBP2 CTHRC1 CTIF CTRC CYB561D2 CYRIA DCSTAMP DDX27 DENND2D DFFB DGCR8 DIPK1C DLG2 DLST DMXL2 DNAH5 DNAJA2 DNAJB13 DNAL4 DOCK1 DOCK9 DOK6 DPF3 DSCAML1 ECT2L EFHD2 ENDOU EPM2A EPS8L3 ERAP1 ERC2 ERMARD EVPL EXD3 EXOC1 EXOC4 EXT1 EYA1 F13A1 FABP1 FAM163A FAM184A FAM222B FARP1 FBF1 FBLN1 FCRLA FCRLB FGF12 FGGY FHIT FKBP1A FLOT2 FNDC1 FOXN1 FSTL5 FZD6 GABRR2 GALNT10 GALNT16 GALNT18 GALNTL6 GLB1 GLDN GLT1D1 GNAI2 GNAS GNG7 GOLM1 GPR107 GPS1 GREB1 GRID1 GRM5 GSDMB H1-4 HAPSTR1 HECW1 HEMK1 HHIP HLA-C HLA-DOA HLA-DPA1 HLA-DPB1 HLA-DQB2 HLA-DRA HPGD HS3ST4 HSD17B8 HTR2A HYAL1 HYAL3 ICAM1 ICAM3 ICAM4 ICAM5 IGFALS IL12RB1 IL17A IMPA2 INSC ITFG1 ITGA9 ITGB2 ITGB5 JAKMIP1 JAZF1 JCAD KALRN KCNB1 KCND3 KCNJ11 KCNJ3 KCNK1 KCNMA1 KCNQ1 KCNQ4 KCTD1 KIAA0319 KIAA1217 KIAA1614 KIRREL3 KLF5 LDB2 LDLRAP1 LINGO1 LIX1 LRCH1 LRMDA LRP1B LRRC3C LRRC4C LSMEM2 LURAP1L LYPD6 LYRM4 MACROD1 MADD MAGI2 MAML2 MB21D2 MC2R MDFIC MEI1 MELTF MGMT MIPEP MROH2A MRPL38 MSRA MT2A MTAP MTURN MUC13 MUC22 MUC4 MYBPC3 MYO18A MYOM2 MYPN MYT1L NAGA NCAM2 NCR3LG1 NCS1 NDUFA6 NELFE NELL1 NETO2 NFIB NFIL3 NIPA1 NLRP8 NOTCH4 NPAS2 NPAS3 NPNT NPTXR NRXN3 NSFL1C NTN1 NTNG1 NUBP2 NUCB2 NUFIP2 NXN NXNL2 OLFM4 OPCML OR11A1 OR12D2 OR9Q1 ORMDL3 PALLD PARP8 PCCA PCDH9 PDE10A PDE4D PDZRN3 PFKFB4 PGF PGM5 PHETA2 PHF12 PIEZO2 PIGH PIK3R5 PIWIL3 PKD1L2 PLA2G4A PLEKHH1 PLPPR1 PLXDC2 PLXNB1 POU2F3 POU5F1 PPFIBP2 PPIL6 PPP1R10 PRKAG2 PRKAR2A PRKCA PROCA1 PROX2 PRRX1 PRSS3 PSORS1C1 PSTPIP1 PTPRB PTPRD PTPRM RAB3B RACGAP1 RAPGEF3 RASSF1 RBFOX1 RBFOX3 RBM47 REG4 RFNG RGS10 RGS7 RNF144B RNF39 ROBO1 ROBO2 RPS6KL1 RPSA2 RPUSD3 RTN4RL1 RYR3 SAXO6 SCD SCD5 SCG3 SCNN1A SDF2 SEMA3A SEMA3B SEMA3F SEMA4A SEZ6 SFTPC SGCG SGSM3 SH3GL2 SHISA5 SHISA8 SHISAL2A SKIC2 SLC13A2 SLC15A1 SLC17A8 SLC1A2 SLC38A3 SLC39A11 SLC44A5 SLC45A3 SLC9A9 SMYD1 SMYD3 SNAP25 SNX17 SORL1 SOS1 SOX5 SPI1 SPOCK2 SPON1 SPP1 SREBF2 SRGAP3 STAB2 STAC STARD13 STK32B STX7 SUPT6H SYN2 SYT10 TAFA5 TAP2 TARBP1 TBX5 TCF19 TDP2 TECTB TEN1 TENM4 TFEB TG TGM3 THG1L THNSL2 THSD4 TIAM2 TLCD1 TMEM114 TMEM154 TMEM169 TMEM171 TMEM181 TMEM89 TMPRSS6 TNFRSF11A TNFRSF13C TNRC6B TNS1 TOX2 TOX3 TP53AIP1 TP63 TRANK1 TREX1 TRIB1 TRIB2 TRIM31 TRIM47 TRIM65 TRIP10 TSBP1 TSPAN5 TTC27 TYW1 UBQLN3 UMPS UNC13D UNK UQCRC1 USP45 VANGL1 VAV3 VCL VHL VSIG10 WBP2NL WDPCP WDR64 WSCD1 WSCD2 WTIP WWOX XKR6 XYLT1 ZBTB16 ZFYVE28 ZNF248 ZNF25 ZNF33A ZNF345 ZNF568 ZNF675 ZNF681 ZNF717 ZNF800 ZNF804A ZNF829 ZNFX1
Column: 12864_2023_9412_MOESM10_ESM.xlsx-multiple_list_id-Unnamed_3
Caption: was mainly associated with the immune system and neurological disorders (Fig. 5A and Table **S10**)  Supplementary Material 10

Genes (732): ABCA4 ABCB1 ABCC4 ABCC8 ABCC9 ABHD12B ABHD16A ABO ABTB2 ABTB3 ACBD4 ACMSD ACOXL ACSL5 ACSS3 ADAM12 ADAMTS14 ADAMTS18 ADAMTS2 ADAMTSL1 ADAMTSL3 ADARB2 ADCY10 ADCYAP1R1 ADGRE3 ADGRF4 ADGRF5 ADGRG1 ADH7 ADHFE1 ADIPOR1 ADRA1A AFF3 AGBL1 AGBL4 AGER AGPAT1 AGT AIF1 AIFM2 AK5 AKR7A2 ALDH1L1 ALKBH3 ALOX12B ALPK3 ANGPT2 ANKRD35 ANO1 ANO4 ANXA6 AP3M2 AP5B1 APBA1 APOM APP ARAP3 ARHGAP10 ARHGAP33 ARHGEF28 ARHGEF3 ARHGEF39 ARL3 ARNT2 ARRB1 ARSG AS3MT ASAP1 ASB13 ASIC2 ATF3 ATP12A ATP2B2 ATP6V0A4 ATXN1 AUTS2 BACH2 BAG6 BARX2 BAZ2B BCL2 BCL2L1 BDKRB2 BFSP1 BICD1 BIVM BLNK BMP3 BNIP5 BORCS7 BRCA2 BRD2 BRINP3 BSPRY BTNL2 BZW2 C1QTNF7 C1RL C3orf52 C6orf47 C7 CA10 CA6 CAB39L CACNA1A CACNA1D CACNA1E CACNA2D3 CACNB4 CACNG4 CADM1 CADPS CAPN13 CAPN8 CARMIL1 CAST CCBE1 CCDC148 CCDC33 CCHCR1 CCL16 CCND3 CCSER1 CD1C CD247 CD80 CDC42BPA CDCP1 CDH20 CDH5 CDSN CELF4 CEMIP CES5A CHD1L CHODL CHRNA6 CHRNA7 CHST11 CKAP5 CLCA1 CLNK CLYBL CMIP CMTM7 CNBD1 CNDP1 CNIH3 CNNM1 CNNM2 CNNM4 CNTN1 CNTN4 CNTNAP2 COL13A1 COL1A2 COL4A2 COLEC12 CORIN CPA6 CPE CPNE4 CPNE5 CPNE8 CPS1 CPVL CRACD CREB5 CRISPLD2 CRTC1 CRYL1 CSF1R CSMD1 CSMD3 CTNNA2 CTNNA3 CTNND2 CTXN3 CUTC CYP17A1 DAAM1 DAAM2 DAB1 DAB2IP DAPK1 DCC DCLK2 DCSTAMP DDAH1 DDO DENND1A DERA DGKI DISC1 DNAH5 DNAJB8 DOCK1 DOCK4 DOCK5 DOP1B DPP10 DSCAML1 DTHD1 DTX4 DUSP18 E2F7 EBF1 EFNA5 EGFL8 EHF ELF5 ELMO1 EML6 ENTREP1 EPHA3 EPHA5 EPHB2 EPSTI1 ERG ERLIN1 ESRRG ETV7 EVA1A EXOC4 EYA2 FAM135B FAM162A FAM178B FAM20B FAM219A FAM222A FASTKD3 FBLN1 FBLN5 FBXL17 FBXO17 FCER1A FDFT1 FFAR4 FGD3 FGF14 FGGY FHOD3 FIG4 FKBP5 FLOT1 FLRT3 FMNL2 FMO5 FREM1 FRMD3 FRMD6 FRMPD1 FRYL FSTL5 FTCDNL1 FTO FYB1 GABBR2 GAD1 GALNT10 GALNT13 GALNT16 GALNT18 GALNTL6 GC GDF10 GFRA2 GIT1 GLB1L3 GLP1R GNAO1 GNB5 GNG2 GOT1 GPANK1 GPC6 GPHB5 GPR176 GPRC6A GREM2 GRID1 GRID2 GRIK1 GRM4 GRM7 GRXCR1 GSG1L HABP2 HACD1 HCN1 HCN4 HCRTR2 HEG1 HEYL HHAT HIKESHI HK1 HLA-B HLA-C HLA-DOA HLA-DOB HLA-DQB1 HLA-DRA HNF1A HNF4A HOMER2 HPCAL4 HS6ST3 HSD11B1 HSPA1L HTRA1 IGF2R IL15RA IL1R1 IL1R2 IL36R IL9 INPP4B IQSEC1 IREB2 ITFG1 ITGA1 ITGA10 ITGA11 ITGA4 ITGB2 ITGB3 ITGBL1 ITPR2 ITPR3 IVD JPH1 JPH2 KALRN KAZN KCNAB1 KCNB1 KCNC2 KCNH1 KCNIP3 KCNJ5 KCNMA1 KCNMB4 KCNN3 KCNQ3 KCNQ4 KCNQ5 KCNU1 KCTD14 KDM4C KHDRBS2 KIAA0586 KICS2 KIRREL1 KIRREL3 KLF12 KLHL29 KLRC4-KLRK1 KMO KRABD5 KREMEN1 KRI1 KRT75 KSR1 L3MBTL4 LARGE1 LCP1 LDLRAD3 LDLRAD4 LGALS2 LGR6 LIN7A LINGO1 LINGO2 LIPC LIPG LMTK1 LOXL1 LRBA LRFN2 LRP1B LRRC38 LRRK2 LRRN1 LRRTM4 LST1 LTA LTBP1 LVRN LY6G5B LY6G6C LY86 MACROD1 MACROD2 MAG MAGI2 MAL MALRD1 MAML2 MAP1B MAST4 MBP MDGA2 ME3 MEGF11 MEIS2 METAP1D METTL21C METTL24 MGAT5 MGLL MIB1 MICA MICB MINAR1 MLIP MLLT3 MMP16 MOCOS MORC1 MPP4 MPPED1 MRO MROH2A MROH2B MSH5 MSRA MTMR7 MTRR MTUS2 MUC21 MUC22 MUCL3 MYO1D MYO3B MYO5B MYOC MYPN MYRIP NALCN NBPF10 NCKAP5 NCMAP NEDD4L NELFE NELL1 NF2 NFKBIL1 NIPA1 NIPAL2 NKAIN3 NLGN1 NME8 NOTCH4 NPAS3 NREP NRG1 NRG2 NRXN3 ODF1 OLFM2 OLFM4 OLFML2B OR10C1 OR1B1 OR1J1 OR2D3 OR5D18 OR5L1 OR5M11 OSBPL5 OSMR OTOA OVOL2 OXR1 P2RY11 PACRG PAM PAPPA PAX5 PBX1 PBX2 PCDH15 PCDH7 PCED1B PDE4D PDGFD PDPN PDZRN4 PEBP4 PELI2 PFKFB3 PFKP PGM5 PHACTR2 PICK1 PITRM1 PKD1L3 PKIB PKP4 PLA2G4A PLA2G4D PLB1 PLCD3 PLCE1 PLEKHA7 PLEKHH1 PLGRKT PLPP3 PLXDC1 POLB POU5F1 PPARGC1A PPFIBP1 PPM1H PPP1R14C PPP1R18 PPT2 PRDM14 PRDM2 PRKCE PRKCH PRKG1 PRKN PRODH2 PROSER2 PRRC2A PSAPL1 PSAT1 PSD3 PSMB8 PSMB9 PSMC3 PSORS1C1 PTGES PTPRD PTPRG PTPRN2 PTPRO PTPRT PTPRU PTPRZ1 PWP1 PXDNL PXYLP1 QRSL1 QSOX1 RAB11FIP4 RAB38 RAB3C RARB RASGEF1A RASGRF2 RBFOX1 RBM20 RBMS1 RBMS3 RCBTB1 RD3 REG4 RERG RGS6 RGS7 RHAG RIMBP2 RNF5 ROR2 RORA RPP21 RRP12 SAMD4A SASH1 SCAMP2 SCEL SCG5 SCIN SCN10A SCUBE2 SDC2 SELPLG SEMA5A SEMA5B SEMA6A SEMA6D SERPINE2 SEZ6L SFRP1 SFXN2 SGCZ SH2D4B SH3BP5 SH3GL2 SHISA9 SHISAL2A SIPA1L2 SKIC2 SLAIN2 SLC12A8 SLC13A3 SLC16A7 SLC18A2 SLC1A7 SLC24A3 SLC25A48 SLC26A5 SLC28A1 SLC28A3 SLC29A3 SLC2A13 SLC37A2 SLC38A1 SLC38A12 SLC39A11 SLC39A12 SLC44A4 SLC47A1 SLC5A10 SLC6A20 SLC7A2 SLC7A7 SLFN13 SLIT1 SMCO4 SMYD3 SNAP47 SNTG1 SNX29 SOBP SORBS1 SORCS2 SOX5 SP110 SPOCK1 SQOR SRGAP1 SRGAP3 ST6GAL1 ST8SIA1 STIM1 STX11 SUFU SULF2 SYK SYNJ2 SYNPO2 SYT6 TACC2 TAFA1 TAFA2 TAP1 TAP2 TBX15 TCF19 TEC TFEB TGFA THRB THSD4 TIAM2 TINAG TLE1 TLR3 TMC6 TMC8 TMEM163 TMEM176A TMEM266 TMEM272 TMEM9 TMOD1 TMPRSS4 TMT1B TMTC1 TNFRSF11A TNN TNNT2 TNXB TOX TOX2 TP53AIP1 TRAP1 TRIM10 TRIM15 TRIM26 TRIM31 TRIM36 TRIM40 TRIM9 TRPM3 TSBP1 TSPAN13 TSPAN5 TSPOAP1 TTC39C TTC9 TXN UBD UNC13C UPP2 UROC1 USP46 UST UTP6 VAC14 VCAN VIPR1 VPS13A WNK2 WNT2 WWOX XDH YPEL2 ZAN ZAR1L ZCCHC24 ZDHHC6 ZFP30 ZFP64 ZFYVE28 ZMAT4 ZMIZ1 ZNF385D ZNF485 ZNF521 ZNF527 ZNF569 ZNF623 ZNF724 ZNF804A ZNF804B ZNF823
Column: 12864_2023_9412_MOESM10_ESM.xlsx-multiple_list_id-Unnamed_5
Caption: was mainly associated with the immune system and neurological disorders (Fig. 5A and Table **S10**)  Supplementary Material 10

Paper: PMC10259048
